Paper: PMC12994205
Gene lists read by software from the paper's tables and supplementary files (Rummagene). Names were converted to human gene symbols, whatever the organism studied; row order is not kept.

Column: pnas.2503019123.sd03.xlsx-04_Dataset_S3-Dataset_S3_Curated_gene_sets_of_endocrine_responsiveness_pathways_used_in_this_study
Genes (491): ABAT, ACADSB, ACADVL, ACTA1, ACTG2, ACY1, ADAM17, ADAMTS15, ADAMTS19, ADCK2, ADCY1, ADCY9, ADD3, ADIRF, ADRA2A, AFAP1L2, AGR2, AHCYL2, AKAP3, AMFR, AMIGO2, ANG, ANXA6, ANXA9, AP1S2, APBB2, APOD, APTX, AQP3, AREG, ARHGAP36, ARHGEF4, ARHGEF6, ARL3, ARL4A, ARL4C, ASCC3, ATP11A, ATP2B4, ATP6V1A, ATRNL1, B2M, BCAM, BCAS1, BCL11A, BCL2, BHLHE40, BLVRA, BMPER, BOD1, BST2, BTF3, BTG3, C1orf226, CA12, CACNA2D2, CACNB3, CADM1, CALB2, CALD1, CBX2, CBX5, CCDC170, CCN2, CCN5, CCNA1, CCNB1, CCND1, CCNG1, CCNI, CD302, CD44, CDH3, CDV3, CELSR1, CELSR2, CERS6, CIRBP, CISH, CLSTN2, COL4A5, COL5A1, COPS9, CORO1C, COX6C, CPE, CRABP1, CRIP1, CRNKL1, CTPS2, CTSD, CTTN, CUX1, CXADR, CXCL12, CYB5R1, CYP2B6, DACH1, DAPK1, DARS1, DBNDD2, DCPH1, DDAH1, DECR1, DEPTOR, DESI2, DLC1, DLG5, DLX2, DMXL1, DNAJC12, DOK7, DSC2, DSCAM, DUSP10, DUSP2, E2F1, E2F3, E2F4, EBAG9, EDF1, EFEMP1, EFNB3, EGR3, EHD4, EIF2AK2, EIF3G, ELAPOR1, ELOVL2, ELOVL5, ELP2, ENO1, ENPP1, EPAS1, EPHX1, EPHX2, ERBB4, ESR1, ETNK2, EVL, FADS3, FAM171A1, FAM234B, FAXDC2, FBN2, FBP1, FCMR, FGFBP2, FGFRL1, FHL2, FHOD3, FKBP5, FLNB, FOS, FOXA1, FOXC1, FOXO3, FRAS1, FREM2, FRK, FYB2, FZD1, G6PC3, GAGE13, GALNT6, GAMT, GATA3, GCHFR, GCSH, GFRA1, GLA, GLI3, GLS, GNB4, GPER1, GPR173, GPX7, GREB1, GSTP1, GTF2E2, HCFC1, HIP1, HMGA1, HNMT, HNRNPA0, HOXC10, HPCAL1, HPGD, HR, HSD17B4, ID1, ID3, IFI27, IFI44, IFI6, IFIT1, IFITM1, IFITM3, IGF1R, IGFBP4, IGSF1, IL17RB, IL20, IL27RA, IL6ST, IMPDH2, ING5, IRF2, IRF9, IRS1, IRX3, IRX5, ISG15, ISOC1, ITGB6, ITPR1, JRKL, KAZN, KCMF1, KCNJ3, KCNN4, KCTD3, KDM1B, KDM4B, KIAA0232, KLF10, KLHL7, KRAS, KRT17, L1CAM, LAGE3, LAMP2, LAMP3, LARGE1, LBR, LDHB, LDLRAD4, LETM2, LGALS3BP, LMNB1, LMO4, LONRF2, LPIN1, LRIG1, LRRC8D, MACIR, MAGED2, MAGED4B, MAP2, MAP3K12, MAP4K4, MAPT, MARCHF6, MBOAT7, MCCC2, MEGF9, MGP, MID1, MLPH, MOCS2, MPPED2, MREG, MRPL23, MRPS27, MRTFB, MT2A, MTFP1, MX1, MYB, MYBL1, MYLIP, MYO10, MYO16, MYOF, NAB2, NAT1, NAT9, NAV1, NBPF1, NCAM2, NCK2, NEIL2, NFIL3, NME3, NME5, NMI, NMRK1, NMT1, NNAT, NOC3L, NPNT, NPY1R, NPY5R, NR2C1, NRCAM, NREP, NRIP1, NSUN5, NT5C, NT5DC2, NT5E, ODC1, OLFM1, P4HTM, PABPC1L, PADI2, PARD6B, PARP4, PBX1, PCSK2, PDCD4, PDLIM1, PDZK1, PFKP, PGR, PHGDH, PIGT, PIK3R1, PIKFYVE, PITX1, PKIB, PLAC1, PLIN2, PLIN5, PLXNC1, PMAIP1, PNPLA3, POLR1D, PPM1K, PPP1R15B, PPP2R2A, PRAG1, PRKD3, PRKX, PRLR, PROCR, PROM1, PRSS23, PSMB2, PSMG1, PTGR1, PTK6, PTP4A2, PTPRG, PYCARD, QKI, RAB11FIP3, RAB30, RAB31, RABEP1, RALGAPB, RAP2B, RB1CC1, RBBP8, RBM24, RBM33, RCN2, REEP5, RERG, RETREG1, RHBDF2, RHOB, RHOBTB1, RHOBTB3, RNASE4, RNASEH1, RNF167, RNF183, RRAS2, RXRA, S100A7, SAMD15, SCARB1, SCCPDH, SCD5, SCGB2A2, SCHIP1, SCUBE2, SELENOP, SEMA3B, SEMA3F, SEMA4C, SEPHS2, SERPINA5, SFXN2, SGK3, SH3BGR, SH3BP5, SIAH2, SKP1, SLC19A2, SLC1A4, SLC22A5, SLC26A2, SLC39A6, SLC43A3, SLC44A4, SLC7A8, SMCO4, SMPDL3B, SNAI2, SNCG, SNX1, SOX3, SOX4, SOX9, SPANXA1, SRD5A1, SRI, SRPK1, ST8SIA4, STARD13, STC1, STK38, STRN, STS, STXBP3, SUPT3H, SUSD3, SUSD4, SYBU, SYT1, SYT12, SYTL4, TAGLN, TBC1D9, TCEAL1, TCEAL4, TCF7L1, TCN1, TEAD1, TFAP2C, TFF1, TFF3, TFPI2, THSD4, TIAM1, TIPARP, TLE3, TMA16, TMBIM6, TMCO6, TMEM123, TMEM164, TMPRSS2, TMPRSS3, TMPRSS4, TMSB4X, TMT1B, TNNT1, TNS3, TOGARAM1, TOP1MT, TOP2A, TPBG, TPD52L1, TPM4, TRABD, TRIM2, TRIM29, TRIP6, TSKU, TSPAN13, TSPAN3, TSPAN8, TSPYL2, TST, TTC17, TTC39A, TUBB2B, TUBB6, TUSC3, UFL1, UGCG, UGT2B15, UNC13C, VAV3, VSTM4, WASF1, WWP1, XBP1, YBX1, YEATS2, ZBTB10, ZHX2, ZNF385B, ZNF552, ZNF703, ZNRD2, ZNRF2, ZSWIM6

Column: pnas.2503019123.sd04.xlsx-04_Dataset_S4-Unnamed_1
Genes (459): ABCC1, ABCD1, ABCD2, ABHD16A, ABHD5, ACAA1, ACAA2, ACACA, ACACB, ACADL, ACADM, ACADS, ACADSB, ACADVL, ACAT1, ACAT2, ACHE, ACOX1, ACOX3, ACSBG1, ACSBG2, ACSF3, ACSL1, ACSL3, ACSL4, ACSL5, ACSL6, ADH1A, ADH1B, ADH1C, ADH4, ADH5, ADH6, ADH7, ADPRM, AGK, AGMO, AGPAT1, AGPAT2, AGPAT3, AGPAT4, AGPAT5, AKR1A1, AKR1B1, AKR1B10, AKR1C3, ALDH1B1, ALDH2, ALDH3A2, ALDH7A1, ALDH9A1, ALOX12, ALOX15, ALOX15B, ANXA1, ATOX1, AVP, AVPR1A, CAT, CAV1, CBR1, CBR4, CD74, CDIPT, CDKN2D, CDS1, CDS2, CEL, CEPT1, CHAT, CHKA, CHKB, CHPT1, CLC, COX10, COX11, COX15, COX16, COX17, COX18, COX19, COX4I1, COX4I2, COX5A, COX5B, COX6A1, COX6A2, COX6B1, COX6B2, COX6C, COX7A1, COX7A2, COX7A2L, COX7B, COX7B2, COX7C, COX8A, COX8C, COXFA4, COXFA4L2, CP, CPT1A, CPT1B, CPT1C, CPT2, CRLS1, CROT, CRYZ, CRYZL1, CYB561, CYB561A3, CYB5A, CYB5B, CYB5D1, CYB5D2, CYB5R1, CYB5R2, CYB5R3, CYB5R4, CYB5R5, CYBA, CYBB, CYBRD1, CYC1, CYCS, CYP2U1, DAGLA, DAGLB, DECR2, DEGS1, DGAT1, DGAT2, DGKA, DGKB, DGKD, DGKE, DGKG, DGKH, DGKI, DGKK, DGKQ, DGKZ, DHRS1, DHRS11, DHRS12, DHRS13, DHRS2, DHRS3, DHRS4, DHRS4L2, DHRS7, DHRS7B, DHRS7C, DHRS9, DHRSX, DHTKD1, ECHS1, ECI1, ECI2, EDN1, EDN2, EGLN2, EHHADH, ELOVL1, ELOVL2, ELOVL3, ELOVL4, ELOVL5, ELOVL6, ELOVL7, ENOX1, ENOX2, ERCC2, ETNK1, ETNK2, ETNPPL, FABP1, FABP12, FABP2, FABP3, FABP4, FABP5, FABP6, FABP7, FABP9, FADS1, FADS2, FADS3, FASN, FDX1, FDX2, FDXR, FES, FOXRED1, FOXRED2, FRRS1, FTL, G6PD, GCDH, GCLC, GCLM, GDE1, GK, GK2, GK3, GK5, GLA, GLRX, GLRX2, GLRX3, GLRX5, GNPAT, GPAM, GPAT2, GPAT3, GPAT4, GPCPD1, GPD1, GPD1L, GPD2, GPX3, GPX4, GRXCR1, GRXCR2, GSR, HADH, HADHA, HADHB, HHEX, HMOX2, HPGDS, HSD17B8, HTD2, IL1B, IPCEF1, ISCA1, ISCA2, JMJD7-PLA2G4B, JUNB, LAMTOR5, LCAT, LCLAT1, LIPE, LPCAT1, LPCAT2, LPCAT3, LPCAT4, LPGAT1, LPIN1, LPIN2, LPIN3, LPO, LSP1, LYPLA1, LYPLA2, LYPLAL1, MBOAT1, MBOAT2, MBOAT4, MBOAT7, MBP, MCAT, MECR, MGLL, MGST1, MICAL1, MICAL2, MICAL3, MIF, MOGAT1, MOGAT2, MOGAT3, MPO, MSRA, MT-CO1, MT-CO2, MT-CO3, MT-CYB, MT-ND1, MT-ND2, MT-ND3, MT-ND4, MT-ND4L, MT-ND5, MT-ND6, NAPEPLD, NDOR1, NDUFA1, NDUFA10, NDUFA11, NDUFA12, NDUFA13, NDUFA2, NDUFA3, NDUFA5, NDUFA6, NDUFA7, NDUFA8, NDUFA9, NDUFAB1, NDUFAF1, NDUFAF2, NDUFB1, NDUFB10, NDUFB11, NDUFB2, NDUFB3, NDUFB4, NDUFB5, NDUFB6, NDUFB7, NDUFB8, NDUFB9, NDUFC1, NDUFC2, NDUFS1, NDUFS2, NDUFS3, NDUFS4, NDUFS5, NDUFS6, NDUFS7, NDUFS8, NDUFV1, NDUFV2, NDUFV3, NMRAL1, NQO1, OGFOD1, OGFOD2, OLAH, OXA1L, OXSM, OXSR1, PCYT1A, PCYT1B, PCYT2, PDLIM1, PEMT, PFKP, PGS1, PHOSPHO1, PIBF1, PISD, PLA1A, PLA2G10, PLA2G12A, PLA2G12B, PLA2G15, PLA2G1B, PLA2G2A, PLA2G2C, PLA2G2D, PLA2G2E, PLA2G2F, PLA2G3, PLA2G4A, PLA2G4B, PLA2G4C, PLA2G4D, PLA2G4E, PLA2G4F, PLA2G5, PLA2G6, PLA2G7, PLAAT3, PLB1, PLCB1, PLCB2, PLCB3, PLCB4, PLCD1, PLCD3, PLCD4, PLCE1, PLCG1, PLCG2, PLCH1, PLCH2, PLCL1, PLCL2, PLCXD1, PLCXD2, PLCXD3, PLCZ1, PLD1, PLD2, PLD3, PLD4, PLD5, PLD6, PLIN1, PLIN3, PLPP1, PLPP2, PLPP3, PLPP4, PLPP5, PLPP6, PLPP7, PLPPR5, PNPLA4, PNPLA5, PNPLA6, PNPLA7, PNPLA8, PPP1CA, PPP1CB, PPP1CC, PRDX1, PRDX2, PRDX3, PRDX4, PRDX5, PRDX6, PRG2, PRKACA, PRKACB, PRKACG, PRNP, PRXL2B, PTDSS1, PTDSS2, PTGDS, PTGES, PTGES2, PTGES3, PTGIS, PTGS1, PTGS2, PTPA, PYROXD1, SBNO2, SCAF4, SCD, SCD5, SDHA, SDHB, SDHC, SDHD, SELENOI, SELENOS, SIRT1, SOD1, SOD2, SRXN1, STK25, TBXAS1, TXN, TXNRD1, TXNRD2, UQCR10, UQCR11, UQCRB, UQCRC1, UQCRC2, UQCRFS1, UQCRH, UQCRQ
